Gene lists read by software from the paper's tables and supplementary files (Rummagene). Names were converted to human gene symbols, whatever the organism studied; row order is not kept.

Genes (599): A2M, AANAT, ABCG2, ABHD12, ABHD13, ACACB, ACIN1, ACOX1, ACTN3, ACVR1B, ADAM17, ADAM9, ADH1C, ADRA2A, AGR3, AHNAK2, AK7, ALDH3B1, ALDH9A1, ALK, ALOX15, ANKFN1, ANKLE1, ANKMY1, ANKRD33, ANKRD36, ANP32A, ANPEP, AOC2, AP2A1, APLF, AR, ARFGAP1, ARHGAP22, ARHGAP30, ARHGEF7, ARID1A, ARL8B, ARRDC5, ATAD3B, ATOH8, ATP4A, AVL9, AXL, BACH1, BAHCC1, BAX, BBC3, BCAR3, BEND3, BEND5, BLK, BLTP1, BMPER, BNIP5, BRIP1, BTBD17, BTD, BTF3L4, BTN3A1, C10orf71, C19orf33, C1QTNF2, C1orf87, C3orf52, C4orf51, C9orf152, CAB39, CABIN1, CACNA1A, CACNA1C, CACNA1E, CACNA2D3, CACNB3, CALM3, CAMKMT, CASQ2, CBX4, CC2D2A, CCAR1, CCDC57, CCNB3, CCNQ, CCT8L2, CD160, CD1A, CD274, CD82, CD8B, CDC23, CDH24, CELF4, CELSR1, CENPM, CEP295, CFAP184, CFAP52, CFAP57, CFI, CFLAR, CHD5, CHD7, CHRNA9, CIAO1, CLASRP, CLCN3, CLDN10, CLDN12, CNGA1, CNIH3, CNOT4, CNTFR, CNTNAP1, COG1, COL13A1, COL14A1, COL4A6, COL5A3, COL6A1, COL7A1, CPAMD8, CPB2, CPOX, CPS1, CRADD, CRB2, CREBBP, CSMD2, CSPG4, CTIF, CTTNBP2, CUL3, CYB5A, CYP2B6, CYP3A7, CYP4F2, DCHS2, DDOST, DFFB, DHRS1, DHRS13, DIDO1, DIS3L, DLG4, DNA2, DNAJB7, DNAJC6, DNM1L, DOCK2, DOCK6, DOCK8, DOP1B, DPP3, DRC7, DSP, DTNBP1, DUOX2, DUS1L, DVL3, EIF3A, EIF3H, EIF4G2, EIPR1, ELP1, EMILIN3, ENKD1, ENTREP1, EP400, EPHA8, EPPK1, ERAP1, ERCC2, ESPNL, ESX1, ETFA, F11, F13A1, FADS2, FAM149A, FAM209B, FAM3A, FARSB, FBN1, FGF13, FLG2, FLT4, FMNL3, FOCAD, FOLR3, FRMD4B, FRZB, FTH1, FXR2, FXYD5, GALNS, GALNT1, GALNT9, GATA5, GCM2, GFRA2, GGCX, GJB3, GLI2, GLI3, GMCL2, GOLGA6L2, GRAMD1B, GRB10, GRIN3A, GRIN3B, GRM2, GRXCR1, GTPBP10, H2AC1, H4C9, H6PD, HCRTR2, HEATR4, HEG1, HK2, HOXA1, HRG, HSPD1, HTR5A, IFT38, IGFBPL1, IGFN1, IGLL5, IGSF23, IKBKB, IL17RC, IL17REL, IMP4, INSR, INSRR, INTS10, IPO13, IQGAP1, IRF2BP1, ITGA2B, ITGAE, ITGB1, ITGBL1, ITIH6, ITK, KAT14, KCNA4, KCNAB2, KCNAB3, KCNE3, KCNK18, KDM2A, KHSRP, KIAA0825, KIAA1549, KIF1C, KIF21A, KLF8, KLHL21, KLHL40, KLK2, KMT2A, KMT2D, KNDC1, KPNA2, KRT2, KRTAP10-3, KRTAP10-7, KRTAP12-3, LAG3, LAMA5, LAMB1, LAMC1, LCN15, LCORL, LEKR1, LINGO3, LIPN, LLGL1, LNPEP, LRP3, LRP4, LRRC27, LRRC72, LRRK1, LVRN, MACROD1, MAGEB6, MAGI1, MAMDC4, MAMLD1, MAN1B1, MAOA, MAP2, MAP7D2, MAPK10, MAPKAPK3, MAPKBP1, MAPRE3, MARCO, MCM10, MCM5, MEGF6, MEGF8, MEGF9, METTL21A, METTL9, MIA3, MICU3, MILR1, MIS12, MMP16, MMP17, MOGS, MRGPRX4, MTERF4, MTM1, MUC12, MUC16, MUC17, MUC5AC, MVK, MYH9, MYNN, MYO1G, NARF, NAV2, NBEAL2, NCK1, NCKAP1L, NCKAP5, NCOR2, NDC1, NDRG4, NEURL4, NEUROD6, NFE2, NIN, NOBOX, NPAS2, NTNG1, NUCB1, NUDT19, NUFIP2, NWD2, NYX, OBSCN, OCEL1, OLFML2A, OPRM1, OR13C5, OR1A1, OR1B1, OR2M5, OR4D11, OR4K5, OR4X1, OR51I2, OR52N2, OR5B3, OR5L1, OR5L2, OR8D4, P2RX4, P2RY2, P3H1, PADI3, PAGE1, PAPLN, PARS2, PASK, PCBP3, PCDH18, PCDHB7, PCDHGA3, PCNX1, PCNX2, PCSK6, PDE2A, PDGFD, PDPR, PDZD2, PDZD4, PER1, PERM1, PEX6, PFKP, PFN2, PGAP1, PGBD1, PGBD5, PGC, PGR, PIEZO1, PIK3CA, PIK3CD, PIK3IP1, PLCB2, PLD1, PLD2, PLEC, PLEKHH1, PLIN4, PLPBP, PLXNC1, PLXND1, POLD1, POLE, POLL, POLN, POU3F3, PPFIBP2, PPP1R2C, PPP2R5C, PRAMEF20, PRDM15, PRIM2, PRKCQ, PRKD3, PRKG2, PRMT1, PRPF3, PRSS3, PSMD11, PTPN9, QKI, QRICH2, R3HCC1, RAB6B, RACK1, RADIL, RALGDS, RAPGEFL1, RASGRP4, RBM12B, RBM17, RBM46, RBP3, RC3H2, RCE1, RCL1, REST, RGS3, RHBDF2, RHOF, RHOT2, RIBC2, RNF113B, RNPEP, ROS1, RPGR, RTN4RL1, SAXO6, SBF1, SCGB1C1, SCIN, SCN11A, SEH1L, SEMA4F, SEMA7A, SENP6, SF1, SGCZ, SGIP1, SGK2, SH2D2A, SHANK2, SHISA5, SHISA6, SIGLEC1, SIMC1, SIN3A, SIPA1L3, SKIC3, SLAMF1, SLAMF8, SLC25A15, SLC27A4, SLC36A2, SLC5A9, SLC7A10, SLFN14, SLITRK3, SMG5, SMG9, SMPD1, SMR3A, SNED1, SNW1, SNX29, SORBS2, SP8, SPATA16, SPEG, SPIDR, SRL, STEAP1B, STON1-GTF2A1L, STX3, SUMF1, SYCE1, SYNE4, SYNGR2, SYNJ2, TAB3, TAC4, TACR1, TAF13, TAF1B, TCN1, TCTN3, TEDC1, TEP1, TERB1, TEX30, TFEB, THRSP, TIAM2, TLN1, TM7SF3, TMEM123, TMEM156, TMEM200C, TMEM204, TMEM81, TMEM89, TNFRSF8, TOGARAM2, TOLLIP, TP53, TP53BP1, TP53BP2, TPM1, TPM3, TRABD, TRIM50, TRIM7, TRIOBP, TRIP4, TRPM4, TSC22D2, TSGA10IP, TTLL1, TTLL3, TTLL5, TTN, TUBGCP3, TULP4, TXNDC11, UBAC1, UBAP2L, UBE2D4, UBE2F, UBR3, UQCRC1, URI1, USP42, VCPIP1, VPS13A, VPS8, VWA3A, WDR20, WDR27, WDR90, WDR97, WEE1, WNK4, YLPM1, YTHDC2, ZC3H12C, ZCCHC4, ZDHHC11, ZDHHC11B, ZFP42, ZFPM2, ZHX2, ZIC4, ZNF154, ZNF155, ZNF180, ZNF207, ZNF383, ZNF423, ZNF516, ZNF517, ZNF536, ZNF578, ZNF594, ZNF600, ZNF680, ZNF708, ZNF717, ZNF778, ZNF80, ZNF844, ZNF853, ZNF880, ZNRF4, ZSCAN1
Column: 10549_2020_5836_MOESM2_ESM.xlsx-Group_B-Unnamed_10; 10549_2020_5836_MOESM2_ESM.xlsx-Group_B-Unnamed_11
Caption: Electronic supplementary material 2 (XLSX 275 kb)

Paper: PMC7497675 (part 2 of 2)
